Paper: PMC9845781
Source: Rummagene, which extracts columns of genes from supplementary tables. Genes are given as human symbols even where the study used another organism, and not in the table's order.

Column: Table2.XLSX-Sheet1-Cuproptosis_gene
Caption: Click here for additional data file
Genes (43): NDUFB2 NDUFC1 PDHA1 POLD1 CAT LIPT1 DLD PPAT DLST COXFA4 POLE ATP7B CDK5RAP1 TIMMDC1 ATP7A RTEL1 PDHB NDUFB6 COX15 NDUFV2 GLRX5 MT-CO2 ETFDH ISCA2 NDUFB10 SLC31A1 OXA1L ACO2 LIAS CISD1 NTHL1 IDH2 FDX1 DLAT COX4I1 DNA2 SDHB NDUFA8 MTFR1L MTFR1 ELP3 NDUFA1 NDUFC2

Column: Table2.XLSX-Sheet1-Ensembl_ID
Caption: Click here for additional data file
Genes (42): LIAS ISCA2 ELP3 NDUFA1 POLE PDHB DLAT TIMMDC1 IDH2 NDUFB10 COX4I1 MTFR1 LIPT1 SLC31A1 ATP7A ETFDH CAT DNA2 COX15 DLD NTHL1 FDX1 NDUFC1 OXA1L NDUFB2 DLST COXFA4 SDHB NDUFC2 GLRX5 ACO2 PDHA1 PPAT RTEL1 NDUFV2 ATP7B POLD1 NDUFB6 NDUFA8 MTFR1L CDK5RAP1 CISD1

Column: Table3.XLSX-Sheet1-node1
Caption: Click here for additional data file
Genes (505): NFS1 MT-ND6 PRIM1 MCM9 CS COX6B2 ACSS2 MUTYH CDC6 ATP5F1A RRM2 ELP2 NDUFA13 BOLA3 CISD3 NDUFAF7 SOD3 CDK1 ETFB HAO2 PDPR ATP7A ATP5PF GPX1 OGDHL HADHB FH DPH3 DAO MSH2 SIRT3 TERF1 XRCC6 SDHAF4 NDUFV3 CYP21A2 D2HGDH HSCB RAD51B MT-ND3 SDHAF1 FOXO3 FDXR PPARA GNPAT NDUFS1 NDUFA3 IDH3A PRPS1 NDUFV2 PCCA MT-ND4L TOMM70 PKM HSD3B2 BCKDHB ROMO1 SUCLG2 DDX11 RBBP8 GART MB IDH1 ATP5F1B COXFA4L3 COX4I1 LONP2 REV3L NDUFA12 NDUFC1 PDP2 WRN SDHD ACACB SMC2 NDC80 NDUFB10 AKR1B1 ATR GLDC ATP5F1E RAD50 NTHL1 PAOX NDUFB2 CDC7 MCM4 POLD2 NDUFB7 NDUFC2-KCTD14 DDO ATP5PD PARK7 PC SCP2 PMS1 NUBP2 DBF4 MCM7 EIF4G1 ISCU NDUFAF3 MLH3 PDZD11 MRPL45 GFPT1 TP53BP1 CP MT-ATP8 UQCRQ PDK3 RAD52 GINS1 ELP6 ATAD5 PEX5 XRCC5 BUB1 HSPA9 TIMM22 BARD1 ORC2 RAD51 PHB2 APEX1 COX8A ACAT1 ACOX2 LIG4 SLX4 RAD23B TNF BCAT1 MT-ND5 PMS2 ACADSB RFC4 NDUFV1 IVD ORC3 CROT COX6C TALDO1 GSTK1 BAZ1A MT-ND4 NDUFB4 NDUFAF5 CHTF18 MT-CO3 ATP5MC1 ORC1 JUN RNASEH2A MYC COX7B CYC1 ME3 IDE POLG2 RMI1 NDUFB5 RPA2 PRIM2 MLH1 PDHB PRDX5 BRCA2 MUS81 GLUD2 TYSND1 GPX2 TADA3 PKLR LIPT1 POLA2 COX15 HSPD1 HSD17B4 RAD54L MRPL46 ASPM MT-ND2 BRCA1 GLRX3 SDHB CIAO3 MT-CO2 POLH LYRM7 GCSH UQCRH PTGS1 ACAD9 XRCC1 PIPOX TP53 RFC2 HAO1 ORC6 VDAC2 ACOT12 MCM3 COXFA4 NDUFAF4 LIPT2 MAD2L2 ATP7B PMPCB NDUFS8 EMC8 SMARCA1 MRPL51 MRPL20 DHRS4 RPA3 CYP17A1 POLG NDUFA6 NUBP1 PRPS1L1 PDK4 ISCA2 NDUFA5 GLRX ATM PDK2 XRCC2 CIAPIN1 DLD NDUFC2 NDUFS7 ATP5MF GLUL MT-CYB PIF1 GINS4 ACSS1 CDK5RAP1 NDUFAF1 ELP1 COX11 MT-ATP6 PCNA ACOX3 TXN ECSIT VDAC1 ATP5ME POLD1 ARMC1 TIPIN SMC3 ATOX1 MRPL47 MSH3 FXN TOPBP1 ACOT8 NDUFA2 BFSP2 BOLA1 FOXRED1 PFAS DECR2 ELP4 ETFA NDUFS3 EXO1 ISCA1 HSD3B1 CAT DLST RAD51C OGDH UQCR10 HACL1 PRDX1 MRE11 CHRAC1 ERCC5 MRPL17 ADSL PRPS2 PAICS ALDH2 PDHA1 LIG3 NDUFB9 NDUFB1 SDHC DNA2 NDUFA9 FDX1 LYRM4 NDUFB3 NDUFAB1 ATP5F1D ERCC4 COX6A1 DR1 TOP3A TIMELESS ATP5PO EME1 NBN DBT SMARCA5 ACAT2 BRIP1 FOXO1 MCM2 COX7C XRCC4 SDHAF3 GLS MRPL4 POLK RPA1 MT-ND1 DSCC1 AKT1 ECI2 NDUFA8 GLRX5 NCAPG2 SOD1 ORC4 SUCLA2 RPA4 RECQL4 ECH1 TPI1 OGG1 CYCS TIMMDC1 UQCR11 NDUFAF2 UQCRC2 ELP5 MRPL3 ATP5F1C GFPT2 COX7A2L MCM6 PALB2 TOMM20 EME2 MRPL49 PRKDC ME1 ORC5 COX6A2 RAD51AP1 CDC45 TERT SDHAF2 NDUFS2 GLUD1 PECR ACADM CAD SUCLG1 NDUFS4 COX4I2 BCAT2 MCM10 MMS19 SLC25A4 TOMM40 TOMM22 UQCRFS1 ATP5MC3 NDUFS6 PCLAF IBA57 BCS1L RRM1 GOT2 MCM8 DONSON HMGCL GINS3 RAD17 MDH1 PDHX DLAT IDH3B GSR EPHX2 BCKDHA RFC1 POLA1 WDHD1 NDUFA10 PDHA2 POLE3 PPAT CDK2 ATP5MGL COX5A POLE2 ACACA KIF11 POLE4 GCDH NDUFA11 PMPCA ACO2 IDH2 NDUFB6 SHMT1 CIAO2B AMT MCM5 NDUFB8 UQCRC1 XPC ACO1 SOD2 MRPS33 ACSM1 MPV17 PDK1 SCO1 CIAO1 CISD1 ACLY AGXT UQCRB NDUFB11 RFC3 STAR GLRX2 GLS2 RMI2 SDHA NDUFA7 COX7A2 MSH6 ACOX1 SDSL NDUFA1 CHEK2 EHHADH GPX3 COX6B1 BCKDK DHTKD1 MRPL48 FEN1 POLE SLC31A1 POLD4 COX7A1 STS MTFR1 ERCC8 NFU1 COX5B NDUFS5 LIG1 ATP5MG LDHD OXA1L DCLRE1C ATP5PB ME2 BLM XRCC3 PDP1 ALDH3A2 GEN1 RECQL COMMD1 GINS2 MDH2 MT-CO1 COX10 CLSPN ELP3 EGFR SURF1 ATIC ETFDH DTL LIAS CYP11A1 COA6 NOS2 CRAT GPX4 RFC5 UQCRHL IDH3G SHMT2 TKT REV1 ERCC1 POLD3 FOXO6 QPRT CHEK1 RTEL1 KTI12

Column: Table3.XLSX-Sheet1-node2
Caption: Click here for additional data file
Genes (500): TKT PRPS1L1 ERCC5 DLAT COX15 SDHB VDAC2 PKM SOD2 PALB2 EXO1 RAD54L SULT2B1 MDH1 MRE11 DONSON ATP5MC1 MLH1 VDAC1 RFC5 HSPD1 GLDC XRCC2 CYP21A2 ACOX3 STAR UQCRHL RPA4 UQCRH ATP5MF ATP5PD IBA57 BLM EME1 LYRM4 GINS2 EGFR RTEL1 CYP17A1 RMI1 UQCRC1 LIG1 SOD1 GSR PFAS DR1 COXFA4L3 BUB1 COX7A2 MT-ND2 HAO1 GPX3 RAD17 ACSS1 MYC SLX4 COX4I2 LIAS MSH6 ELP2 HSD3B2 TERT MRPL46 ATP5MC3 VDAC3 RFC1 HSD17B4 IDH2 OXA1L RMI2 POLE3 CIAPIN1 NDUFAF7 NDUFC1 TRAP1 ELP5 DLST MUS81 ECH1 NDUFA12 UQCRFS1 XRCC3 ACOX1 ATIC RAD50 MT-ND4L UQCRC2 CYCS NDUFAF4 PCLAF QPRT POLD4 TIMELESS NDUFS2 HACL1 TOMM70 ECI2 DAO IDH3G SLC31A1 ACOT8 MT-CO3 CIAO2B ATP5ME NDUFB5 MDH2 CDC45 MT-CYB RPA3 XRCC6 NDC80 SMARCA5 GPX1 CLSPN CIAO1 BCKDK REV3L COX7A2L GPX4 COXFA4 CS POLE PARK7 ELP4 ETFB PRPS1 SCO1 GNPAT MCM5 MUTYH NDUFAF1 WDHD1 RRM1 NDUFB8 PAOX POLE4 MB POLD3 ATP5F1B ME1 COX11 NDUFA5 GPX2 BRIP1 PTGS1 TIMM22 EPHX2 HMGCL POLA2 SCP2 JUN COX6B2 AGXT NUBP1 MLH3 GINS3 KTI12 BARD1 CP MCM2 PCCA CRAT SDHAF4 NDUFA11 SUCLA2 PIF1 NDUFA7 ATP5F1D ERCC4 COX6A1 NDUFS8 ERCC8 ACAT2 ACOX2 NDUFB2 XRCC1 NDUFA13 MMS19 PMPCA NDUFV3 DSCC1 CYC1 EIF4G1 HSPA9 PAICS ETFDH PDK3 SHMT1 ECSIT MRPL17 ATP7A CISD3 MCM10 DTL DHTKD1 UQCR11 MSH3 HAO2 BCKDHB NDUFC2 ATM FOXRED1 NTHL1 ORC6 NDUFA2 PCNA TOMM20 ACOT12 NFU1 CYP11A1 PRKDC POLE2 CDK2 FH BOLA3 COX6C GLRX2 MT-ND4 NDUFB4 GCSH ETFA RPA1 CIAO3 NDUFAF2 ATP5F1A COX6B1 TOP3A NUBP2 GLS2 NDUFA3 GEN1 SDSL KIF11 COX8A BRCA1 ME2 POLH MRPL3 MRPL45 SHMT2 GSTK1 COX7A1 COA6 PIPOX CDC7 MCM4 COMMD1 GLRX3 NDUFC2-KCTD14 OGG1 CHTF18 MT-ND5 NDUFV2 BCS1L PPAT ROMO1 SURF1 COX5B ATP5F1C DCLRE1C GART PDHA2 AKT1 HSD3B1 EME2 SDHAF2 ZSWIM7 CHEK1 NDUFB3 TXN OGDH RAD51 ORC3 GLRX5 D2HGDH ELP1 MRPL20 MTFR1 SMC2 MRPS33 ORC4 RNASEH2A DLD MSH2 BCKDHA NDUFS5 ATR MCM9 FDX1 DHRS4 WRN ISCA1 ATP5MG EMC8 NDUFB11 NDUFA1 RECQL COX5A ALDH3A2 PDHX TPI1 ATP5MK ACSS2 DBT SMC3 RRM2 MCM7 TP53BP1 SOD3 SUCLG1 BCAT2 RFC3 PMPCB IDH3A MRPL4 MT-ATP8 CHRAC1 SLC25A4 RAD51AP1 NDUFB6 HSCB NDUFA6 GLUD2 ISCU NDUFA10 ACACB ATP7B PHB2 PDP2 MAD2L2 PMS1 ELP6 NDUFS4 ACLY ELP3 SIRT3 NDUFS6 PDP1 MRPL49 PDPR UQCR10 NDUFAF3 NDUFV1 POLG2 RPA2 MCM3 FOXO6 TP53 ORC2 CISD1 RAD51C CAD RBBP8 SDHC RFC4 POLA1 ATP5F1E BRCA2 SDHAF1 TOMM22 MT-ND3 NDUFB9 RECQL4 TOMM40 SDHD SDHA HADHB PMS2 ADSL GFPT2 PKLR XPC MT-ND1 MT-ATP6 PDK4 GLRX IDH3B PC RAD52 GFPT1 BAZ1A COX7C GINS1 FOXO1 TALDO1 LIPT1 ACAT1 PECR POLD2 UQCRB DDO CROT LIG4 NDUFA9 AMT GOT2 MT-CO2 TMEM126B PDK2 LIG3 TIPIN COX6A2 GINS4 LONP2 FOXO3 NCAPG2 ORC5 NDUFAF5 SUCLG2 OGDHL MCM6 DNA2 PDZD11 CHEK2 ATP5PF GLUL RAD23B TERF1 NDUFAB1 STS IDE NDUFS7 MRPL51 MT-ND6 COX4I1 BCAT1 ATP5PO DECR2 LYRM7 TYSND1 IDH1 PPM1K POLK PRIM1 MT-CO1 XRCC4 PRDX1 TNF PEX5 PPARA NDUFS1 COX7B FXN CDC6 TADA3 EHHADH ACADSB NBN MPV17 ME3 IVD PDHA1 FDXR REV1 YEATS2 RFC2 PRDX5 PRPS2 CDK1 MRPL48 NDUFA8 CAT FEN1 XRCC5 GLS PDK1 ISCA2 RAD51B NDUFB1 ACO2 NDUFB10 NOS2 ACO1 ATP5PB MRPL47 ACADM ATP5MGL GLUD1 NFS1 COX10 TOPBP1 PRIM2 POLG LDHD GCDH NDUFB7 ORC1 ERCC1 MTFR1L POLD1 PDHB DBF4 MCM8 NDUFS3 SMARCA1 DDX11 UQCRQ TIMMDC1 ALDH2 LIPT2
